Paper: PMC12643512
Gene lists read by software from the paper's tables and supplementary files (Rummagene). Names were converted to human gene symbols, whatever the organism studied; row order is not kept.

Column: jciinsight-10-199235-s224.pdf-0-Antibody
Genes (11): CCR6, CCR7, CD8A, CXCR3, ENTPD1, PTPRC, CD4, CD14, CCR4, CD69, KLRC1

Column: jciinsight-10-199235-s225.xlsx-Fig_S5B-CCL2
Genes (9): CXCL13, CXCL8, CCL11, CXCL12, CXCL11, CCL4, CCL3, CXCL9, CXCL10
